Paper: PMC5675782
Source: Rummagene, which extracts columns of genes from supplementary tables. Genes are given as human symbols even where the study used another organism, and not in the table's order.

Column: v1.xml-Table_1-Gene
Genes (15): RAG1, RNF31, OTULIN, XIAP, RBCK1, FANCL, TRAF3, RNF125, TNFAIP3, SLX4, ITCH, CBL, UBE2T, MIB1, RNF168
